Paper: PMC7445288 (part 2 of 3)
Source: Rummagene, which extracts columns of genes from supplementary tables. Genes are given as human symbols even where the study used another organism, and not in the table's order.

Column: 41467_2020_17880_MOESM8_ESM.xlsx-GBC_Cell_LIne_Mutations-Unnamed_13
Caption: Supplementary Data 6
Genes (1847): AAGAB, AARS1, AASS, ABCA12, ABCA2, ABCB5, ABCC10, ABCC8, ABCF2, ABHD16B, ABHD6, ABI3BP, ABO, ABRA, ACAN, ACCS, ACKR4, ACOD1, ACOT4, ACOX2, ACSBG1, ACSL4, ACSM1, ACTL7A, ACTL9, ACTN2, ACTN4, ADAM28, ADAM33, ADAM8, ADAMTS12, ADAMTS13, ADAMTS20, ADAMTS3, ADAMTS9, ADAMTSL1, ADAMTSL4, ADCK5, ADCY2, ADCY3, ADCY7, ADCY8, ADGB, ADGRA2, ADGRA3, ADGRB3, ADGRD1, ADGRV1, ADH5, ADPRS, ADRA2B, AEBP1, AFAP1L2, AFF2, AFF3, AGA, AGAP3, AGAP9, AGBL3, AGPAT4, AGXT, AHCTF1, AHNAK, AHNAK2, AHR, AK7, AK9, AKAP13, AKAP3, AKR1C1, ALAS2, ALK, ALMS1, ALPK1, ALPL, ALS2, ALX4, AMOTL1, AMPH, ANAPC5, ANG, ANK2, ANKDD1A, ANKFY1, ANKH, ANKMY1, ANKRD11, ANKRD13D, ANKRD26, ANKRD35, ANKRD55, ANKS6, ANO1, ANO5, ANO8, ANPEP, ANTXRL, AP3B2, AP3S1, AP4E1, AP5B1, AP5Z1, APBB3, APC, APC2, APH1B, APOA5, APOB, APOL3, APPBP2, AR, ARAP1, ARAP2, ARFGAP1, ARFGAP2, ARFGAP3, ARFGEF3, ARFIP2, ARG1, ARHGAP1, ARHGAP26, ARHGAP4, ARHGDIA, ARHGEF3, ARHGEF33, ARID1B, ARID2, ARID4A, ARMCX2, ARMCX5, ARRB1, ASAH1, ASB15, ASGR1, ASGR2, ASIC2, ASPH, ASTN1, ASXL3, ATAD2, ATAD2B, ATM, ATOSA, ATP11A, ATP2A2, ATP2B1, ATP2C1, ATP5F1B, ATP5F1C, ATP6V1C2, ATP8A2, ATP8B2, ATPSCKMT, ATXN2, ATXN2L, AUNIP, AURKA, AUTS2, AVIL, AVL9, AXDND1, AZIN1, B3GALNT2, B4GALNT4, B4GALT5, BAIAP2L1, BAIAP3, BARD1, BCAM, BCAR1, BCAT1, BCL10, BCL11A, BCL11B, BCL2L14, BEND4, BFSP2, BICDL1, BIN3, BIRC6, BIVM-ERCC5, BLOC1S5, BLTP2, BMP1, BMPR1B, BOP1, BORCS6, BRAF, BRAP, BRCA2, BRF1, BRPF3, BRWD3, BTN2A1, BTN2A2, C1QTNF2, C1R, C1S, C1orf174, C1orf94, C2CD2L, C2CD3, C3, C4BPB, C7, C8B, C8orf34, C9, CAB39L, CABIN1, CACNA1A, CACNA1D, CACNA1E, CACNA1I, CACNA2D2, CADM4, CAGE1, CALD1, CAMP, CAND1, CAND2, CARD6, CARD8, CARNS1, CASQ1, CASR, CAST, CASZ1, CBX6, CC2D2A, CCAR1, CCDC126, CCDC141, CCDC149, CCDC157, CCDC159, CCDC171, CCDC175, CCDC28B, CCDC60, CCDC71, CCDC81, CCM2L, CCNE1, CCNH, CCNI, CCP110, CD109, CD226, CD24, CD2AP, CD36, CD68, CDCA7, CDH1, CDH18, CDH19, CDH26, CDH8, CDH9, CDHR2, CDK12, CDK14, CDK5RAP2, CDKL2, CDKN2A, CDO1, CEACAM5, CEACAM7, CECR2, CELA1, CELA2B, CELSR1, CELSR3, CEMIP, CEMIP2, CENPE, CENPF, CENPO, CEP152, CEP164, CEP250, CEP350, CEP68, CER1, CERK, CERKL, CERS3, CFAP100, CFAP141, CFAP46, CFAP47, CFAP70, CFH, CGNL1, CH25H, CHD4, CHD7, CHEK1, CHMP1B, CHRNA1, CHRNB1, CHRNG, CHST12, CHST8, CHSY3, CHTF18, CIAO2A, CIAPIN1, CKB, CKMT2, CLCN6, CLDN10, CLDN2, CLEC6A, CLEC9A, CLSPN, CLSTN1, CNDP1, CNGA1, CNGB3, CNKSR3, CNNM3, CNOT4, CNTN1, CNTN3, CNTN4, CNTNAP1, CNTNAP2, CNTNAP4, COA4, COG1, COG5, COL24A1, COL27A1, COL28A1, COL4A3, COL4A4, COL4A5, COL6A1, COL6A2, COL6A6, COL7A1, COL9A3, COLEC12, COMP, COMTD1, COPA, COPS3, COQ10B, COQ6, COX10, CP, CPD, CPEB4, CPN1, CPNE3, CPNE4, CRACR2A, CRAT, CRB1, CREB5, CREBRF, CREBZF, CRHR2, CRKL, CRLF2, CRMP1, CRYBG2, CSAG1, CSDE1, CSHL1, CSMD1, CSMD3, CSNK1A1L, CST7, CTAGE1, CTBP2, CTNNBL1, CTNND1, CTSW, CUBN, CUL1, CXorf38, CYB561A3, CYFIP2, CYP11B2, CYP2B6, CYP3A7-CYP3A51P, CYP4F12, CYYR1, DACH1, DAPK1, DBH, DCAF11, DCAF12L2, DCAF5, DCAF8, DCBLD1, DCDC1, DCHS2, DCLK2, DCP1A, DCTN1, DDB1, DDHD1, DDHD2, DDX41, DDX49, DDX55, DEFB123, DELE1, DENND3, DENND4C, DENND5B, DEPDC5, DES, DEUP1, DFFB, DGAT2L6, DGKE, DGKH, DHRS13, DHRSX, DHX35, DHX37, DIAPH2, DICER1, DLC1, DLEC1, DLG2, DLGAP1, DLST, DMAC2, DMBT1, DMBX1, DMGDH, DMRTC2, DNAH11, DNAH14, DNAH17, DNAH3, DNAH5, DNAH6, DNAH7, DNAH8, DNAH9, DNAI7, DNASE1L1, DNHD1, DOCK2, DOCK3, DOCK5, DOP1A, DOP1B, DPF1, DPP10, DPP6, DPPA4, DPT, DPY19L3, DRC10, DRC7, DROSHA, DSG4, DST, DTNA, DTX3L, DTYMK, DUSP12, DYNC1I1, DYNC2I1, DYNLL1, DYTN, EBF2, EBF3, EBF4, ECE2, ECM2, EDNRB, EDRF1, EEFSEC, EFCAB6, EFL1, EGFR, EGR1, EHBP1L1, EHD2, EIF2A, EIF2AK3, EIF3C, EIF4E2, EIF4G2, EIF5AL1, EIF6, ELAPOR2, ELOF1, ELOVL7, EMILIN3, EMP1, ENKUR, ENO1, ENPP5, ENPP6, EPHA8, EPHB1, EPHB3, EPHX1, EPOR, EPS8, ERBB3, ERBB4, ERBIN, ERCC6, ERICH3, ERICH4, ERLIN2, ERP29, ESYT2, ETV1, EWSR1, EXO1, EXOC3L1, EXOG, EXOSC4, EXPH5, EYA1, EYA3, EYS, EZH1, F10, F5, FAF1, FAHD2B, FAM135B, FAM149A, FAM149B1, FAM170A, FAM184A, FAM193A, FAM194C, FAM222B, FAM228B, FAM47A, FANK1, FAS, FASTKD1, FAT1, FAT3, FAT4, FBXO21, FBXO3, FBXO4, FBXO42, FCGBP, FCRL6, FERMT1, FEZ1, FEZ2, FGA, FGD3, FGD4, FGF23, FGF6, FGFR2, FIG4, FLG, FLG2, FLNC, FLT1, FNBP1, FNDC3A, FNDC7, FOCAD, FOXD2, FOXR1, FOXR2, FRAS1, FREM3, FRK, FRMD4B, FRMPD3, FRY, FSD1, FSD2, FSHR, FSIP1, FSIP2, FSTL5, FTMT, FUT3, FXYD3, FZD4, FZR1, G0S2, G2E3, G3BP2, GAB4, GABRA4, GABRA5, GABRG3, GABRQ, GABRR1, GADL1, GAGE1, GAGE12B, GAL, GALNT3, GAPDH, GARNL3, GART, GAS6, GATA2, GATD1, GBA2, GBGT1, GBX2, GC, GCFC2, GCN1, GCNA, GCSH, GDF6, GDPD4, GEMIN8, GFRAL, GGCX, GGT6, GHDC, GHRHR, GIGYF2, GIMAP8, GJC3, GLB1L3, GLIS3, GLS2, GNAQ, GNAZ, GNG11, GNGT2, GNPTAB, GOLGA4, GON4L, GPAT4, GPATCH1, GPBAR1, GPC5, GPR132, GPR149, GPR158, GPR161, GPR35, GPR39, GPRASP2, GPRIN1, GPRIN3, GPX4, GREB1, GRHL1, GRM1, GRM3, GRM8, GSAP, GSC, GSDME, GSTK1, GTF3C6, GTPBP10, GUSB, GYS2, GZMA, H2AC13, H3C11, H3C12, H4C16, HACD3, HACL1, HAUS2, HBP1, HCN4, HDAC2, HDAC6, HDAC9, HDC, HDLBP, HECTD1, HECTD4, HELZ, HEPN1, HERC1, HERPUD1, HES1, HGH1, HIGD2A, HIP1, HIVEP1, HIVEP2, HIVEP3, HMCN1, HMGB2, HMGXB4, HMOX1, HNRNPDL, HNRNPH1, HOXD8, HPN, HPR, HPS4, HR, HRNR, HSD11B2, HSD17B12, HSF2BP, HSF4, HSPA8, HSPA9, HSPG2, HTR1E, HYDIN, HYOU1, ICE1, IDI2, IDO1, IFI44, IFNA7, IFT70B, IGF2R, IGFL3, IGSF10, IGSF6, IKZF5, IL16, IL17RA, IL17RB, IL17RC, IL17RD, IL18RAP, IL1RAPL2, IL2RB, IL4R, ILKAP, IMPG2, INTS1, IRF2BP1, IRF6, IRS4, IRX1, ISM1, ITFG1, ITGA6, ITGA8, ITGAE, ITGAL, ITGBL1, ITIH4, ITLN2, ITPRID1, ITPRIP, ITSN2, JADE3, JKAMP, JMJD1C, KALRN, KANK1, KANK4, KAT6B, KATNB1, KATNBL1, KBTBD2, KCNA4, KCNA7, KCNF1, KCNH2, KCNH5, KCNH8, KCNJ12, KCNJ16, KCNJ2, KCNQ3, KCNU1, KCNV2, KCTD3, KCTD5, KDELR3, KDM1A, KDM4A, KDM4B, KEAP1, KIAA0232, KIAA0753, KIAA1210, KIAA1549, KIAA1549L, KIAA1614, KIF12, KIF15, KIF23, KIF27, KIF2B, KIF7, KIFAP3, KIFBP, KLC3, KLF8, KLHL14, KLHL34, KLHL7, KLK10, KLK2, KMT2B, KMT2C, KMT2D, KPNA1, KPNA2, KRAS, KRT15, KRT4, KRT79, KRTAP10-7, KRTAP26-1, KSR1, LAD1, LAMA1, LAMB2, LAMB3, LAMB4, LAMC1, LAMC3, LAMP2, LARP1B, LARP7, LAS1L, LCA5, LCE4A, LCE6A, LCN6, LDB2, LDHAL6B, LEF1, LGALS1, LIPK, LIPM, LMO7, LMX1A, LNP1, LOC127814297, LOXHD1, LPA, LPIN1, LPIN2, LRAT, LRBA, LRP1, LRP10, LRP3, LRP4, LRRC2, LRRC63, LRRK1, LRRTM2, LRTM3, LTBP1, LTBP4, LUM, LVRN, LYAR, LZTFL1, MAB21L2, MACO1, MADCAM1, MAFB, MAGEA3, MAGEA6, MAGEC1, MAGEE1, MAGEL2, MALRD1, MAML3, MAN1A1, MAN1B1, MAN2A1, MAN2A2, MAN2B1, MAP10, MAP1A, MAP3K12, MAP3K3, MAP7D3, MAPK11, MAPK7, MARCHF1, MARCO, MARK2, MAST4, MCAT, MCF2, MCHR2, MCM2, MCM6, MCOLN3, MCPH1, MDN1, ME1, MED1, MED12, MED12L, MED15, MED20, MED29, MEIOB, MEIOC, MEOX1, MERTK, METTL1, METTL15, METTL18, METTL21A, MFSD2B, MGAM, MGLL, MICAL2, MINDY4, MIPOL1, MITD1, MKI67, MKNK1, MKRN2, MKRN3, MLLT3, MMP20, MMP21, MOCOS, MON2, MOSPD1, MOV10, MPHOSPH8, MPP4, MRC1, MRM3, MROH1, MROH2A, MROH2B, MROH5, MROH8, MRPL47, MRPL57, MRPS30, MRTFA, MSLN, MSRA, MSTN, MTSS1, MTURN, MTUS1, MTUS2, MUC12, MUC16, MUC17, MUC19, MUC3A, MUC5AC, MUC5B, MUC7, MUS81, MX2, MXRA5, MYBBP1A, MYBL1, MYBPC1, MYBPC3, MYC, MYCBP2, MYH14, MYH2, MYH3, MYH4, MYH7, MYH7B, MYH9, MYLIP, MYO10, MYO16, MYO18A, MYO18B, MYO1B, MYO1C, MYO1F, MYO5C, MYO9A, MYO9B, MYSM1, NAA50, NACA, NADK2, NADSYN1, NAGLU, NALCN, NALF2, NARF, NAT1, NAV1, NAXD, NBEAL1, NBN, NBPF1, NBPF12, NBPF14, NBPF19, NBPF20, NBPF26, NBPF9, NBR1, NCAPD2, NCAPG2, NCF1, NCKAP5L, NCLN, NCOA7, NCOR1, NCOR2, NDUFA9, NDUFAF1, NDUFB4, NEB, NEBL, NECAB2, NECAP1, NEDD8-MDP1, NEK5, NEK6, NELL1, NES, NEUROG2, NEXMIF, NFATC3, NIPAL3, NIPBL, NIT2, NKAPD1, NKX2-8, NLGN4X, NLRP11, NLRP14, NLRP4, NLRX1, NME5, NMI, NMU, NMUR1, NOL10, NOL8, NOP16, NOXO1, NPAS3, NPAS4, NPAT, NPC1, NPEPPS, NPIPB2, NPLOC4, NPM2, NPRL3, NPSR1, NPTX2, NPTXR, NPY4R, NR1H2, NRDC, NRK, NRN1L, NRXN3, NSD3, NSRP1, NSUN7, NTMT1, NTN4, NTRK2, NUBP2, NUDCD1, NUDT14, NUP188, NUP214, NUP58, NUTM2F, NXPE4, NYAP2, OAS1, OAS2, OAZ3, OBSCN, OCM2, ODAD2, OGA, OR10A7, OR13C8, OR13G1, OR13H1, OR14A2, OR1D2, OR1E1, OR1K1, OR1N2, OR2AT4, OR2F1, OR2G2, OR2L3, OR4A16, OR4A5, OR4C11, OR4E2, OR4P4, OR4Q3, OR51I2, OR51T1, OR52L1, OR52W1, OR5M10, OR5M3, OR6M1, OR7C1, OR9I1, ORC2, ORC4, OSBPL6, OSTN, OTOG, OTOGL, OTOL1, OTOR, OXT, P2RY14, P3H3, P3H4, PABPC1L, PADI6, PAK1IP1, PAK2, PAPOLB, PARD3B, PARP1, PARP15, PARP6, PARVB, PASD1, PATE2, PAX1, PAX2, PBK, PBRM1, PBX1, PC, PCDH9, PCDHA12, PCDHA5, PCDHA9, PCDHB2, PCDHB4, PCDHB8, PCDHGA10, PCDHGA3, PCDHGA5, PCDHGA6, PCDHGA8, PCDHGB1, PCDHGB7, PCF11, PCLO, PCNT, PCTP, PDE2A, PDE4DIP, PDE6B, PDE7A, PDHA2, PDIA6, PDILT, PDZD11, PDZD4, PEAR1, PECR, PEG10, PEG3, PER3, PEX11B, PEX14, PFKFB3, PFKM, PFN2, PGAP1, PGBD5, PGC, PGGHG, PGM5, PGS1, PHACTR3, PHF14, PHF20L1, PHF3, PHKA1, PHKG1, PI15, PIAS4, PIK3CA, PIK3R1, PIK3R4, PIK3R5, PINX1, PKD1L1, PKD1L2, PKD1L3, PKDREJ, PKHD1L1, PLA2G4E, PLAU, PLCB1, PLCB2, PLCD1, PLCE1, PLCH1, PLCL1, PLD2, PLD5, PLEC, PLEKHA4, PLEKHG3, PLEKHG4B, PLEKHH3, PLEKHO2, PLG, PLK3, PLXDC2, PLXNA1, PLXNB2, PMFBP1, PMPCB, PMS2, PNPLA1, PNPLA7, PNRC2, POLA1, POLB, POLG2, POLQ, POLR1A, POM121C, PON1, POT1, POTEJ, PPFIA2, PPFIBP1, PPP1R12C, PPP1R15A, PPP1R36, PPP1R3A, PPP1R3B, PPP2R1B, PPP2R5A, PPP2R5D, PPP3CC, PPP4R1, PPP4R3B, PRAMEF1, PRAMEF11, PRAMEF14, PRAMEF15, PRAMEF19, PRAMEF20, PRAMEF6, PRAMEF9, PRDM15, PRDM7, PREB, PREX1, PRICKLE1, PRIM2, PRIMPOL, PRKAR1A, PRKDC, PRKX, PRMT3, PROM2, PRPF6, PRPSAP1, PRR12, PRRC2C, PRSS2, PRSS3, PSD4, PSG7, PSMC1, PSMD6, PTAFR, PTCH1, PTGES3L-AARSD1, PTGFR, PTGR1, PTHLH, PTPN21, PTPN23, PTPN6, PTPRN, PTPRO, PTPRT, PTPRZ1, PUM2, PUS3, PVR, PYROXD2, PZP, QPCTL, QRICH1, R3HDM2, RAB19, RAB3GAP1, RAB40B, RABGAP1, RAD54B, RAI14, RALGAPB, RAMP3, RANBP1, RANBP17, RANBP6, RAP1GAP, RAPGEF2, RASA3, RASSF5, RB1, RB1CC1, RBAK, RBBP8, RBL2, RBM24, RBM28, RBMS1, RBMXL3, RCOR1, RDH16, RECQL4, RECQL5, RELCH, RELN, REPS1, RERGL, RFC3, RFX1, RHOBTB1, RHOD, RHOQ, RIMS2, RINL, RIOX2, RIT2, RLIM, RMDN3, RND2, RNF17, RNF183, RNF20, RNF207, RNF213, RNF216, RNF220, RNF34, RNF8, RNFT2, ROBO1, ROR1, RP1L1, RPGR, RPL10, RPL13A, RPL19, RPL3L, RPN1, RPP14, RPRD2, RPTN, RPUSD2, RRAGC, RRBP1, RRP36, RSF1, RSU1, RTEL1, RTL3, RTTN, RYR1, RYR2, RYR3, SACK1B, SAE1, SAGE1, SALL1, SALL2, SALL4, SAMD15, SAMD3, SAMD9, SAMHD1, SANBR, SARDH, SART1, SATB1, SATB2, SAXO2, SCAF8, SCAP, SCAPER, SCARB2, SCGB1C1, SCN11A, SCN2A, SCUBE2, SCYL1, SDC2, SDK2, SEC22B, SEC23B, SEC61G, SEC62, SECISBP2, SECISBP2L, SEL1L3, SELENOI, SEMA3A, SEMA3C, SEMA3F, SENP5, SEPTIN2, SERBP1, SERINC5, SETD5, SETX, SFRP2, SFSWAP, SFXN1, SGO2, SH3GL2, SH3PXD2A, SHC3, SHPK, SHROOM1, SIAH2, SIGLEC1, SIGLEC12, SIK2, SIMC1, SIPA1L1, SIRAL2, SIRPB1, SIRPG, SLC10A2, SLC12A1, SLC12A6, SLC12A9, SLC13A2, SLC16A2, SLC1A2, SLC22A12, SLC22A8, SLC24A5, SLC25A38, SLC25A45, SLC26A3, SLC26A7, SLC27A5, SLC28A2, SLC2A13, SLC35B1, SLC35E4, SLC35F4, SLC37A2, SLC38A1, SLC38A7, SLC39A10, SLC4A1, SLC4A1AP, SLC4A4, SLC5A10, SLC5A9, SLC61A1, SLC67A2, SLC71A2, SLC7A1, SLC7A2, SLC9C1, SLC9D1, SLCO1B3, SLFN12L, SLFN13, SLMAP, SLX4, SMAD4, SMC1B, SMC2, SMPD1, SMPD3, SMPDL3A, SMUG1, SMYD2, SNAP47, SNAPC4, SNCAIP, SNRK, SNRNP40, SNTG1, SNX1, SOAT2, SON, SORBS2, SORBS3, SORL1, SOS1, SOX14, SOX5, SPAG5, SPAG6, SPANXB1, SPATA2, SPATA31A1, SPATA31A6, SPATA31D3, SPATA31E1, SPATA31H1, SPATA46, SPATS2, SPDYC, SPDYE4, SPDYE5, SPG11, SPHKAP, SPIDR, SPIRE2, SPMIP10, SPMIP4, SPOPL, SPPL3, SPTA1, SPTAN1, SPTB, SPTBN5, SPTY2D1, SRARP, SRD5A3, SREK1, SRGAP2B, SRP54, SRRM2, ST14, ST3GAL3, ST6GAL1, ST7, ST8SIA3, STAB1, STARD7, STARD8, STARD9, STAT3, STEAP1B, STING1, STIP1, STK11, STKLD1, STRN4, STX11, SUCO, SUGP2, SULF2, SUPT20H, SUSD1, SV2B, SVEP1, SVIL, SYDE2, SYK, SYNE1, SYNGR3, SYNPO, SYTL4, TACC2, TAF2, TAF3, TAF7, TAFA3, TAS1R1, TAS2R3, TBC1D1, TBC1D16, TBC1D17, TBC1D2, TBC1D4, TBCC, TBX18, TCAP, TCF4, TCHH, TCTN3, TDRD10, TDRD5, TDRD6, TEAD3, TEKT5, TENM1, TENM2, TENM3, TENM4, TENT5D, TET2, TEX14, TEX26, TFCP2L1, TGFBR3, TGM4, TGM7, THADA, THNSL1, THSD7A, THSD7B, THUMPD2, TICRR, TJP2, TLR8, TLX1, TM9SF2, TM9SF4, TMA16, TMEM106A, TMEM131, TMEM184C, TMEM196, TMEM201, TMEM212, TMEM236, TMEM43, TMEM87A, TMIGD1, TMPRSS9, TMTC1, TNFRSF1B, TNFRSF8, TNPO2, TNRC6B, TNRC6C, TONSL, TOP1, TOP2A, TOP3B, TOX4, TP53, TPCN1, TPH1, TRAF7, TRAFD1, TRANK1, TRAPPC12, TRAPPC2B, TRARG1, TRDMT1, TRDN, TRIB3, TRIL, TRIM52, TRIM56, TRIM64C, TRIM68, TRIM71, TRIML1, TRIOBP, TRIP4, TRMT10A, TRPA1, TRPC3, TRPC4, TRPC7, TRPM5, TRUB2, TSC1, TSGA10, TSHZ2, TSLIG3A, TSNAXIP1, TTBK2, TTC23L, TTC4, TTC8, TTC9B, TTI2, TTN, TUB, TUBA4B, TUBAL3, TYR, TYW5, UBAP2, UBE2D4, UBE2Q1, UBL4B, UBN1, UBQLN2, UBQLN3, UBTF, UCKL1, UCP2, UGGT1, UGT2B11, UHRF2, UMODL1, UNC45B, UNC5D, UPRT, UQCC3, URI1, USH2A, USP32, USP34, USP35, USP40, USP51, USP53, USP54, USP8, USP9X, UTP14C, UTRN, VEZF1, VIM, VIT, VN1R4, VPS11, VPS13A, VPS13B, VPS13D, VPS18, VPS37A, VPS39, VSIR, VWA8, WASHC2A, WBP4, WDFY2, WDFY4, WDR43, WDR59, WDR64, WDR90, WNK1, WNK3, WNK4, WNT1, WNT2B, WTAP, WWC2, WWC3, WWP2, XIRP2, XKR8, XRN2, YEATS2, YIPF7, YJU2B, YY1, ZAN, ZBED8, ZBTB14, ZBTB8B, ZC3H10, ZC3H11D, ZC3H12B, ZC3H12C, ZC3H12D, ZC3HAV1, ZCCHC12, ZDHHC12, ZDHHC15, ZEB1, ZFC3H1, ZFHX3, ZFHX4, ZFYVE16, ZGRF1, ZIK1, ZKSCAN8, ZMYND19, ZNF107, ZNF14, ZNF177, ZNF208, ZNF229, ZNF234, ZNF254, ZNF257, ZNF260, ZNF281, ZNF284, ZNF285, ZNF3, ZNF30, ZNF331, ZNF343, ZNF385D, ZNF398, ZNF438, ZNF440, ZNF468, ZNF470, ZNF471, ZNF485, ZNF492, ZNF527, ZNF534, ZNF541, ZNF555, ZNF567, ZNF573, ZNF595, ZNF600, ZNF622, ZNF630, ZNF638, ZNF658, ZNF677, ZNF678, ZNF71, ZNF710, ZNF714, ZNF716, ZNF717, ZNF718, ZNF732, ZNF750, ZNF763, ZNF765, ZNF782, ZNF790, ZNF791, ZNF823, ZNF827, ZNF83, ZNF878, ZNF99, ZP4, ZSCAN2, ZSCAN20, ZSCAN4, ZSCAN5A, ZSWIM5

Column: 41467_2020_17880_MOESM10_ESM.xlsx-GBC_Hotspot_mutations-Supplementary_Data_8_-_Hotspot_mutations_in_GBCs
Caption: We obtained WES data on 160 GBC (152 patient-matched paired tumor/normal GBC and **8**)  Supplementary Data 8
Genes (72): ABCA2, ACVR2A, ANAPC2, ARID2, ATP9A, ATXN1, BCL11B, BKGD, BRAF, BRCA2, C2orf69, CATSPERE, CDKN2A, CENPF, CHRM3, CIMIP2C, CLN6, CPEB2, CTNNB1, DMPK, DOP1B, ELF3, EP400, ERBB2, ERBB3, ERCC6, FASTK, FRYL, GPX8, GSE1, H4C2, HIF3A, INPP5B, KRAS, LARGE2, LBR, MBD6, MDN1, MED25, MUC17, NOL4L, PABPC3, PCCA, PEG10, PIK3CA, PKN3, PLAGL2, PLEKHG1, RARS2, RNF40, RP1L1, SHC1, SLC25A24, SLC39A10, SLC3A2, SMAD4, SNTA1, SNX1, SRPRA, STK11, STRBP, TBL1X, TP53, TRAPPC1, TTC3, UBE3C, WDR55, WDTC1, ZBED6, ZFHX4, ZNF672, ZNF793

Column: 41467_2020_17880_MOESM6_ESM.xlsx-Unpaired_Mutations_GBC-Unnamed_3; 41467_2020_17880_MOESM6_ESM.xlsx-Unpaired_Mutations_GBC-Unnamed_11
Caption: cell lines. In addition, we surveyed pre-cancerous gallbladder tissue samples from 23 cholecystitis cases, 1**4**  Supplementary Data 4
Genes (1661): ABCA13, ABCA3, ABCA4, ABCA8, ABCB1, ABCB4, ABCC2, ABCG5, ABO, ABTB2, ACBD3, ACIN1, ACOT1, ACP3, ACRBP, ACSL5, ACSM4, ACTL9, ACVR1B, ADAM8, ADAMDEC1, ADAMTS18, ADAMTS2, ADAMTS8, ADAMTS9, ADAMTSL4, ADAP1, ADAR, ADCK5, ADCY1, ADCY3, ADCY8, ADD3, ADGRA2, ADGRE1, ADGRG6, ADK, AFAP1L1, AFF3, AFF4, AFG2A, AGAP4, AGAP6, AGAP9, AGBL4, AHCTF1, AHNAK2, AIG1, AK7, AKAP10, AKAP11, AKAP13, AKAP3, AKAP4, AKAP9, AKNA, AKR1D1, AKR7L, ALDH16A1, ALK, ALKBH7, ALLC, ALOX12, ALOX15B, ALOXE3, ALPK3, ALS2CL, AMFR, ANAPC16, ANAPC4, ANGPT4, ANK3, ANKAR, ANKFY1, ANKRD12, ANKRD17, ANKRD18A, ANKRD26, ANKRD27, ANKRD30A, ANKRD50, ANKRD62, ANKZF1, ANLN, ANO1, ANO2, AOC2, AP2A1, AP3D1, AP5S1, APC, APLNR, APOA4, APOB, APOBEC3B, APOL4, APTX, ARAP3, ARHGAP24, ARHGAP45, ARHGEF12, ARHGEF28, ARID1A, ARID2, ARMC3, ARNT, ARSF, ARSK, ASAH1, ASB16, ASPM, ASTL, ASXL1, ATAD3C, ATF7IP, ATM, ATN1, ATOSA, ATP11A, ATP1A4, ATP2A1, ATP2A3, ATP5IF1, ATP5MC3, ATP6V0A2, ATP6V1B1, ATPSCKMT, ATRIP, ATRX, ATXN2, AVPR1B, AXIN2, AXL, AZIN2, BACH1, BANP, BAP1, BARX2, BAZ2A, BCL11A, BCL9, BCLAF1, BDNF, BICDL1, BLM, BMP6, BMPER, BMS1, BPIFA2, BPIFB6, BPIFC, BRCA2, BRINP2, BRPF3, BRS3, BSDC1, BSPH1, BTBD3, BTN2A1, BTN3A2, BTNL3, C11orf42, C12orf57, C14orf93, C19orf47, C1QC, C7, C8orf34, CA14, CA5B, CA9, CABIN1, CACNA1D, CACNA1G, CACNA1H, CACNA2D1, CACNA2D3, CAD, CALHM2, CAMTA1, CAMTA2, CAND2, CAPN11, CAPN9, CARD11, CARD6, CARM1, CASP8AP2, CASTOR2, CBLB, CBLN1, CC2D2A, CCDC122, CCDC141, CCDC175, CCDC88A, CCDC89, CCL11, CCN6, CCNF, CCNT1, CCP110, CCR9, CCSER1, CCT2, CCT8L2, CD109, CD226, CD24, CD74, CDADC1, CDH18, CDH23, CDH26, CDH8, CDHR3, CDK11A, CDK13, CDK18, CDKN2A, CEACAM16, CEACAM5, CEACAM7, CELA1, CELSR1, CEMIP, CEP126, CEP128, CEP192, CEP78, CEP85, CEP97, CERS2, CFAP107, CFAP263, CFAP44, CFAP47, CFAP53, CFAP61, CFAP65, CFAP77, CFH, CFHR3, CHAD, CHD1, CHD5, CHD6, CHMP7, CHPF2, CHRNA10, CHRNA3, CHRNG, CHST9, CHSY3, CIB2, CIMIP6, CIMIP7, CIRBP, CKAP2L, CKMT2, CLASP1, CLASRP, CLCC1, CLDN19, CLEC12B, CLOCK, CMBL, CMC1, CMTM8, CMTR2, CMYA5, CNDP2, CNGA3, CNGA4, CNNM1, CNOT10, CNTF, CNTN5, CNTNAP3, CNTNAP3B, CNTRL, COA6, COBL, COBLL1, COG3, COG6, COL11A1, COL12A1, COL14A1, COL15A1, COL1A1, COL22A1, COL23A1, COL27A1, COL28A1, COL2A1, COL3A1, COL4A1, COL4A4, COL4A6, COL6A2, CORIN, COX10, CP, CPEB2, CPM, CPNE8, CPT1A, CR1, CRACR2B, CRAT, CRB2, CRISPLD1, CRLF2, CRNKL1, CRNN, CRY1, CRYBB3, CRYZ, CSAD, CSAG1, CSDE1, CSF3, CSMD1, CSMD2, CSMD3, CSNK2A1, CSPP1, CST2, CSTF2, CTAGE8, CTDSPL2, CTNNB1, CTNS, CTTNBP2, CUBN, CUL1, CWH43, CXCL1, CXCR2, CYB561D2, CYLC1, CYP11A1, CYP2C19, CYP2E1, CYP2F1, CYP3A7-CYP3A51P, CYP4F11, CYP4F12, CYTH1, DAAM1, DAB2, DACH1, DAGLA, DAW1, DCAF11, DCAF4, DCAF6, DCHS1, DCTN1, DDOST, DDX17, DDX28, DDX46, DDX60L, DENND2C, DENND4B, DENND5B, DEPTOR, DGCR6L, DGKE, DGKK, DHRS4, DHX35, DIDO1, DIP2B, DISP3, DLEC1, DMBT1, DMXL2, DNAAF9, DNAH11, DNAH12, DNAH17, DNAH2, DNAH5, DNAH6, DNAH7, DNAH9, DNAI2, DNAJA1, DNAJB9, DNAJC10, DNAJC17, DNAJC21, DNAJC9, DNTT, DOCK10, DOCK3, DOCK5, DOCK8, DOCK9, DOP1B, DPF3, DPP9, DPY19L2, DRD3, DSCAM, DSPP, DST, DTNB, DUOX2, DUSP11, DUSP5, DUSP9, DVL2, DVL3, DYNAP, DYNC1LI1, DYNC2H1, DYRK1A, DYSF, E2F3, E2F7, ECI2, ECM1, EDNRA, EEPD1, EFCAB6, EFCAB8, EGFR, EGLN2, EHHADH, EIF3A, EIF3K, EIF4ENIF1, EIF4G3, ELAC2, ELF3, ELOVL7, EMC1, EMID1, EMILIN2, ENAM, ENGASE, ENOSF1, ENPEP, ENPP7, ENTPD5, ENTPD7, EPB41, EPB41L3, EPB41L4A, EPB41L4B, EPCAM, EPHA1, EPHA8, EPHX2, EPHX3, EPS8, EPYC, ERAL1, ERAP1, ERBB2, ERBB3, ERC1, ERGIC2, ERICH1, ESAM, ESS2, ETS2, ETV2, EVI5, EXO1, EXT2, EYS, F5, F8, FABP9, FAM110B, FAM135A, FAM135B, FAM161A, FAM161B, FAM171A1, FAM184B, FAM185A, FAM186B, FAM217A, FAM234A, FAM47C, FAM53A, FAM81B, FANCI, FANCM, FARP1, FASTKD2, FAT1, FAT2, FAT3, FAT4, FBLN2, FBLN7, FBN2, FBXO30, FBXO31, FCGBP, FCHO2, FCRL2, FCRL5, FDFT1, FEM1B, FES, FGD5, FGL1, FGR, FHIP2B, FHL2, FILIP1L, FIRRM, FKTN, FLG, FLNB, FLT4, FLVCR1, FMNL3, FMO3, FMO5, FNDC4, FOXA1, FOXD4L4, FOXN4, FOXO4, FPGT, FRAS1, FREM1, FREM3, FRG2C, FRMD4B, FRMPD4, FRS2, FSIP2, FTSJ3, FUS, FUT1, FZD5, G3BP1, GABRA3, GABRB2, GABRB3, GABRD, GABRE, GABRQ, GABRR1, GAL3ST3, GANC, GAS2L3, GATA4, GBP1, GBP6, GCA, GCN1, GCNA, GFM2, GGT5, GIPC2, GJA10, GJB4, GJC1, GLA, GLB1, GLCCI1, GLDN, GLG1, GLI2, GLI3, GLIPR1, GLYATL3, GLYCTK, GNA14, GNAT1, GNGT1, GNL2, GOLGA5, GP1BA, GPAM, GPAT4, GPC3, GPR176, GPR180, GPR21, GPR26, GPR65, GPRC5A, GPRC6A, GPRIN1, GPRIN2, GPRIN3, GPSM2, GRAMD1B, GRAMD4, GRIN2D, GRM1, GRM2, GSE1, GSN, GSTO2, GSX1, GTF2F1, GTF2IRD2, GUCY2C, GZF1, H1-3, H2AJ, H2BC14, H2BC3, H4C9, HACL2, HADHB, HAUS1, HAUS6, HCRTR2, HDAC4, HDAC5, HEATR1, HEATR5B, HEG1, HELLS, HELZ, HELZ2, HEMGN, HGH1, HIF1A, HIF3A, HIP1, HIPK3, HK3, HLCS, HMGXB3, HNF1A, HOXD8, HP1BP3, HPF1, HPR, HPS1, HPS3, HRC, HRG, HSD17B3, HSD17B6, HSPG2, HSPH1, HTR3C, HYAL3, HYPK, ICAM1, ICE1, IFNA14, IFT140, IFT38, IGSF1, IGSF22, IHO1, IL12B, IL17F, IL17RD, IL1R1, IL31RA, IL36B, IL36R, IL5, IMPG2, INHBB, INKA2, INPP4A, INPP5F, INSRR, INTS9, INTU, IQUB, IRAK3, IRF5, ITCH, ITGA1, ITGA6, ITGA7, ITGA9, ITGAL, ITGB2, ITGB4, ITIH4, ITPKC, ITPR1, ITPR3, ITPRID1, ITPRID2, ITSN2, IWS1, KALRN, KAT6B, KAT8, KCNA3, KCNA4, KCNA5, KCNJ10, KCNJ8, KCNK15, KCNN2, KCNQ3, KCNS2, KCNV1, KCTD19, KDF1, KDM2B, KDR, KIAA0586, KIAA0930, KIAA1217, KIAA1549, KIAA1671, KIF16B, KIF1C, KIF24, KIF27, KIF9, KIFC3, KIRREL2, KLC3, KLHL20, KLHL23, KLHL30, KLHL40, KLK7, KNDC1, KPNA1, KPNA4, KPNB1, KRAS, KREMEN1, KRT1, KRT75, KRT80, KRTAP10-11, KRTAP10-4, KRTAP10-7, KRTAP10-8, KRTAP13-1, KRTAP19-2, KRTAP4-2, KRTAP4-5, KTN1, L1CAM, LAMA1, LAMA5, LAMB1, LAMB3, LAMTOR4, LANCL1, LARGE2, LARP1, LCE3E, LCOR, LDB3, LEPR, LGALS3, LGALS8, LGMN, LHB, LIFR, LIG1, LIG3, LIMD1, LIMK1, LIPG, LMO1, LMTK2, LOXHD1, LOXL1, LOXL2, LRFN5, LRIG1, LRP1, LRR1, LRRC31, LRRC34, LRRC43, LRRC56, LRRC66, LRRIQ1, LRRK1, LRRK2, LRRTM4, LRSAM1, LRTM3, LSP1, LTBP2, LY75-CD302, LYZL2, M6PR, MACF1, MAEA, MAGEA1, MAGEA3, MAGEA4, MAGEB1, MAGEB6, MAGEC1, MAGEE1, MAGEE2, MAK, MALRD1, MAML1, MAN2B2, MAP1A, MAP3K5, MAP7D1, MAP7D3, MAT2B, MBD2, MBD5, MCC, MCM3, MDH2, ME1, MED1, MED13L, MED14, MEGF6, MEI1, MEP1B, MEPCE, MEPE, MERTK, METAP1, MFAP3L, MFSD1, MICAL1, MICAL2, MIIP, MINPP1, MIOS, MKI67, MLF1, MLH3, MMP10, MMRN1, MMS22L, MON2, MORC1, MOV10, MPHOSPH10, MRC1, MRC2, MROH1, MROH5, MROH9, MRPL15, MRPS30, MRTFB, MSH6, MSRA, MSRB3, MSX1, MTA3, MTCL1, MTCP1, MTF1, MTG2, MTMR12, MTRF1L, MTRR, MTUS1, MUC1, MUC16, MUC17, MUC5AC, MUC7, MXD1, MXRA5, MYBPC3, MYH10, MYH15, MYH6, MYO15A, MYO18A, MYO7B, MYO9A, MYO9B, MYOCD, MYOF, MYORG, MYPN, MYRIP, MZT2B, NAA16, NAF1, NAGLU, NAIF1, NANOGP8, NASP, NAT1, NAT8, NAV1, NAV2, NAV3, NBEAL1, NBEAL2, NBPF9, NCF1, NCKAP1, NCKAP5, NCOA4, NDFIP2, NDRG3, NECTIN2, NEFH, NEFM, NEGR1, NEIL1, NEIL3, NEK3, NES, NFAM1, NFASC, NFATC2IP, NFE2L2, NHSL3, NIPBL, NIT1, NLRC4, NLRC5, NLRP3, NMBR, NMRK1, NMUR1, NOB1, NOD2, NOL10, NOP16, NOS1, NOTCH2, NPC1L1, NPNT, NPY4R, NQO2, NR1H3, NR5A2, NRAP, NRG1, NRXN3, NSD3, NT5C1B-RDH14, NUDT17, NUGGC, NUP188, NUP43, NUP58, NUP93, NXT2, ODAD1, OIT3, OLFML2B, OLFML3, OMG, OR10A2, OR10A5, OR10AD1, OR10G2, OR10J1, OR1L4, OR2AJ1, OR2AK2, OR2M7, OR2V1, OR4A5, OR4C13, OR4C16, OR4C46, OR4C6, OR4D11, OR4K17, OR4S1, OR51B4, OR51B6, OR51G1, OR52E5, OR52L1, OR52N1, OR56A3, OR5D13, OR5D14, OR5M11, OR5M3, OR5M8, OR6K2, OR6P1, OR8H2, OSBP2, OSGEPL1, OTOG, OTUD6B, OVCH1, OVCH2, OVGP1, P3H2, PACSIN3, PADI3, PAGE2, PAIP2B, PALM, PAN2, PANK2, PAPLN, PAPPA2, PAPSS1, PAPSS2, PARD3, PARP10, PARP4, PASD1, PAX7, PBRM1, PC, PCCA, PCCB, PCDH15, PCDH17, PCDH20, PCDHA1, PCDHA13, PCDHA6, PCDHA7, PCDHA8, PCDHAC1, PCDHB11, PCDHB12, PCDHGA3, PCDHGA5, PCDHGB3, PCED1A, PCLO, PCM1, PCNA, PCNT, PCNX3, PCTP, PDCD1LG2, PDCL3, PDE11A, PDE12, PDE6B, PDE7A, PDZD2, PDZK1, PEAK1, PEG3, PEX1, PEX13, PFKFB1, PGLYRP3, PGM2L1, PHC1, PHKB, PHLDB2, PHLDB3, PHLPP2, PHTF2, PIGO, PIGZ, PIK3C3, PIK3CA, PIK3CB, PIK3R2, PIP4K2C, PIP5K1B, PITPNM1, PKD1, PKD1L1, PKD1L3, PKD2, PKHD1, PLA2G4F, PLA2R1, PLBD1, PLCH1, PLD2, PLD4, PLEC, PLEKHA4, PLEKHB2, PLIN4, PLPPR4, PLXNA1, PLXNB1, PMEL, PNN, PNPLA7, POLL, POLQ, POLR1B, POLR2A, POLR3F, POP1, POPDC3, PP2D1, PPEF2, PPFIA2, PPP1R26, PPP1R3A, PPP1R3B, PPP1R3E, PPP2R1B, PPP2R2D, PPP4R3B, PPRC1, PRAMEF14, PRAMEF15, PRAMEF9, PRDM15, PRDM2, PREP, PREPL, PRG4, PRKCA, PRKD3, PRMT3, PROC, PROS1, PROX1, PROX2, PRPS1L1, PRR12, PRRC2B, PRRT3, PRSS36, PRUNE2, PRX, PSD2, PSG2, PSG3, PSG7, PSG8, PSIP1, PSMA8, PSMD7, PSMG2, PTCH1, PTCHD1, PTGES2, PTGR2, PTH2R, PTK2B, PTPN12, PTPN14, PTPN22, PTPRB, PTPRD, PTPRG, PTPRH, PTPRN, PTPRN2, PTPRS, PTPRZ1, PWP2, PXDNL, PXYLP1, RAB11FIP1, RAB19, RAB27A, RAB40A, RABGAP1, RAD1, RAD50, RAD51C, RAF1, RANBP6, RASAL1, RASAL2, RASGEF1C, RB1, RBAK-RBAKDN, RBM10, RBM20, RBM23, RBM28, RBM33, RBMXL3, RBP3, RCC1L, RECK, REL, RELL2, REPIN1, RESF1, REV1, REXO1, RFLNA, RFLNB, RFX1, RGL1, RGL3, RGS3, RHBDF1, RHOH, RHOXF2, RHPN2, RIC1, RIC3, RIMS2, RIMS3, RIPK4, RIPOR1, RIT1, RLF, RNF139, RNF144B, RNF217, RNF43, ROBO2, ROBO4, ROR2, RP1L1, RPAP1, RPL10, RPL11, RPL14, RPL9, RPS6KA1, RPTN, RPUSD3, RREB1, RRP12, RRP15, RRP8, RSBN1L, RSKR, RSPH6A, RSPRY1, RTKN2, RTN3, RTN4RL1, RTRAF, RUFY4, RUNX1T1, RUNX2, RYR1, RYR2, S100A16, SAA2-SAA4, SACK1B, SACK1D, SALL2, SAMD9, SAMD9L, SAP30BP, SART3, SASS6, SBNO1, SCFD2, SCGN, SCN10A, SCN2A, SCN4A, SCN5A, SCN7A, SDHC, SEC14L5, SEC23B, SEC24C, SEC31B, SEL1L2, SELPLG, SEMA3G, SEMA4C, SEMA5B, SEMA6A, SENP6, SERINC2, SERPINA4, SERPINB9, SETBP1, SEZ6L, SF3B1, SFN, SFXN3, SGCA, SGK1, SGSM2, SH2B3, SHANK2, SHISA2, SHISA5, SHTN1, SIAE, SIGLEC5, SIM1, SIRPB1, SIX4, SKP2, SLAMF7, SLC12A3, SLC13A1, SLC16A12, SLC22A10, SLC22A15, SLC22A5, SLC25A10, SLC26A4, SLC26A8, SLC2A10, SLC30A10, SLC34A1, SLC35F2, SLC46A3, SLC47A2, SLC5A6, SLC6A4, SLC7A9, SLC9A2, SLC9A3, SLCO1B3, SLCO6A1, SLITRK5, SLU7, SMARCA1, SMG5, SMIM7, SMPD4, SNAP91, SNED1, SNRNP200, SNTB2, SNX13, SOCS5, SOX18, SP110, SP140, SP4, SPANXB1, SPATA31A6, SPATA31A7, SPATA31D1, SPATA31F1, SPATA31H1, SPDYE1, SPEN, SPINK7, SPMAP2, SPTA1, SPTAN1, SPTBN1, SPTBN2, SPTSSB, SRMS, SRPRA, SRPX, SRRM1, SRRM3, SSNA1, SSTR1, SSTR4, SSX7, ST3GAL6, ST6GALNAC6, ST7, ST8SIA3, ST8SIA6, STAB2, STARD4, STARD9, STK11, STK11IP, STK16, STK3, STK33, STMN4, STX12, STX19, STXBP5L, SUPT16H, SURF6, SUSD2, SVEP1, SVIL, SVOPL, SWT1, SYCP3, SYNE1, SYNE2, SYNE3, SYT12, SYT14, SYT5, SYT6, SYT9, TAAR9, TAC3, TAF10, TAF2, TAF3, TAF5L, TANC1, TAS1R1, TAS1R2, TAS1R3, TAS2R39, TASOR, TATDN2, TAX1BP1, TBL1XR1, TBX5, TCEAL3, TCHH, TCHHL1, TCN1, TDRD12, TDRD15, TDRD6, TEAD4, TECPR2, TECTA, TEDDM1, TENM4, TEP1, TERT, TET2, TEX14, TEX2, TGFBR2, TGM6, THBS4, THPO, THSD7B, TIAM1, TICRR, TIMM44, TLK1, TLN2, TMC8, TMCO4, TMEM109, TMEM131L, TMEM132D, TMEM184B, TMEM225, TMEM236, TMEM247, TMEM255A, TMEM260, TMEM43, TMEM87A, TMIGD2, TMPRSS4, TMTC4, TNC, TNFRSF11B, TNIP1, TNN, TNR, TNRC6A, TONSL, TOP2A, TOPAZ1, TP53, TPD52L3, TPMT, TPR, TPRG1, TPTE, TRANK1, TRAPPC11, TRAPPC3L, TRDN, TRIM24, TRIM46, TRIM49, TRIM5, TRIM60, TRIM64C, TRIM68, TRIM71, TRIM9, TRIP10, TRO, TRPC6, TRPM3, TRPV2, TRRAP, TRUB2, TSHZ2, TSKS, TSPAN10, TSPYL5, TSPYL6, TSR1, TSSK1B, TTC13, TTC6, TTLL10, TTN, TUB, TUBA3D, TUBA3E, TXNDC16, TXNRD3, TYR, TYRO3, UBAC2, UBAP2, UBE2S, UBE3B, UBE3D, UBR4, UCP2, UGGT1, UGT2B28, UGT2B7, ULK1, UMOD, UNC13D, UNC45B, UNC5B, UNC5D, UNC80, UPK3A, UROS, USH1G, USH2A, USP10, USP11, USP13, USP16, USP28, USP31, USP37, USP6, UTP14A, UTP20, UXS1, VANGL2, VEZF1, VIL1, VILL, VNN1, VPS13C, VPS18, VPS35, VPS51, VSIG1, WARS2, WASF2, WDFY4, WDR20, WDR33, WDR45, WDR83OS, WDR90, WHRN, WNK1, WRAP73, WSCD1, WWC3, XAB2, XIRP2, XKR3, XKR5, XKR9, XPO1, XRRA1, XXYLT1, YPEL1, YWHAB, YY1AP1, ZAN, ZBBX, ZBTB40, ZBTB41, ZBTB46, ZC3H12A, ZC3H13, ZCCHC7, ZDBF2, ZDHHC11, ZFAND2A, ZFHX4, ZFP28, ZFP3, ZFP69, ZFPM2, ZGRF1, ZHX2, ZMYM6, ZNF16, ZNF160, ZNF182, ZNF197, ZNF2, ZNF208, ZNF226, ZNF229, ZNF236, ZNF248, ZNF285, ZNF292, ZNF35, ZNF354C, ZNF385C, ZNF407, ZNF410, ZNF425, ZNF445, ZNF449, ZNF462, ZNF488, ZNF496, ZNF507, ZNF518A, ZNF525, ZNF530, ZNF536, ZNF541, ZNF546, ZNF566, ZNF573, ZNF615, ZNF616, ZNF618, ZNF620, ZNF622, ZNF626, ZNF638, ZNF667, ZNF684, ZNF699, ZNF71, ZNF710, ZNF714, ZNF716, ZNF718, ZNF721, ZNF730, ZNF77, ZNF792, ZNF804A, ZNF814, ZNF816, ZNF827, ZNF83, ZNF830, ZNF846, ZNF850, ZNF91, ZNRF3, ZRANB3, ZSCAN1, ZSCAN20, ZSCAN30, ZSCAN5B, ZSWIM3, ZSWIM4, ZUP1
